Paper: PMC9986327
Gene lists read by software from the paper's tables and supplementary files (Rummagene). Names were converted to human gene symbols, whatever the organism studied; row order is not kept.

Column: fcell-11-1119220.nxml--Gene
Caption: proteins were identified in buffalo spermatozoa, out of which HF and LF groups had 1,**2**  List of fertility associated proteins low abundant in high fertile bulls along with their functions and log fold changesCD47AQP7SPAG5ROMO1CAMK4PROM1RNASE4FUNDC2CCINDLDPLCZ1SLC26A8ACOT2ACRBPCLGNCFL1CD46SPACA1
Genes (18): ACOT2, ACRBP, AQP7, CAMK4, CCIN, CD46, CD47, CFL1, CLGN, DLD, FUNDC2, PLCZ1, PROM1, RNASE4, ROMO1, SLC26A8, SPACA1, SPAG5
